Paper: PMC12067269
Source: Rummagene, which extracts columns of genes from supplementary tables. Genes are given as human symbols even where the study used another organism, and not in the table's order.

Column: pnas.2426931122.sapp.pdf-2-Gene
Genes (10): ACACA FASN GAPDH HMGCR HMGCS1 MBTPS1 SCD SQLE SREBF1 SREBF2
